Source: Rummagene, which extracts columns of genes from supplementary tables. Genes are given as human symbols even where the study used another organism, and not in the table's order.

Genes (23): PIK3R3, COL1A1, PGK1, HIF3A, VCAN, HPRT1, FLT1, TNC, FN1, THBS1, SERPINE1, CSPG4, GUSB, THBS2, RPL32, POLR2A, COL3A1, HIF1A, ADAMTS4, KRT19, ITLN2, BGN, WT1
Column: CTM2-11-e558-s002.docx-1-Gene
Caption: with similar clinical characteristics. Baseline characteristics of the independent cohort are described in Table **S1**  SUPPORTING INFORMATION  Click here for additional data file

Paper: PMC8567047
